Source: Rummagene, which extracts columns of genes from supplementary tables. Genes are given as human symbols even where the study used another organism, and not in the table's order.

Genes (41): SNX33 DOT1L LNX2 RAB27B MB21D2 CNKSR3 CYBRD1 ZNF354B ANKRD36B CDKL2 IRS1 FAT4 ZBTB1 ZNF799 MARS2 MAP3K1 ANKZF1 PTCH1 ZBTB42 LRCH1 ANGPTL4 VLDLR PDE5A SEPTIN6 DHRS13 H3C10 ZNF443 DENND3 CHAC1 JMY PLEKHF1 NFIL3 BHLHE41 TMEM229A ANKRD36 DUSP10 P2RY1 IRF1 GFOD1 PLK3 FGF5
Column: v1.xml-Table_1-GENE_NAME

Genes (35): CKS2 CLCA2 SATL1 UGT2B7 KIF2C AURKA ADGRG1 SLC2A2 CEP55 PTH2R GDF15 LCE1C SLC46A1 INPP5D NEK2 PALMD KIF4A PADI3 CRYAB DAW1 DISP1 SLA NCF2 PLK1 PLA2G10 AREG SPDL1 BDKRB1 CLEC17A CENPA GDF9 SERPINB5 BEND2 KLHL30 KIF20A
Column: v1.xml-Table_2-GENE_NAME

Paper: PMC3773055
